Source: Rummagene, which extracts columns of genes from supplementary tables. Genes are given as human symbols even where the study used another organism, and not in the table's order.

Genes (18): APOH, ATP6V1F, BPHL, C1orf52, CDC42SE1, CHCHD1, CISD2, CNPY2, CSRP3, DR1, PLN, PNPLA4, POLR2C, RBM8A, SWSAP1, TMED2, TNNI3, YIPF3
Column: 1471-2164-11-201.nxml--Gene_Symbol
Caption: the bear lineage using the likelihood ratio test implemented by PAML program. In total, 15**4**  The bear genes showing rapid evolution in bear lineage (CDS coverage ≥ 80%)PNPLA4CDC42SE1CNPY2TMED2CSRP3CHCHD1TNNI3APOHLC1orf52PLNMC19orf39BPHLYIPF3DR1RBM8AMPOLR2CATP6V1FHCISD2

Genes (142): AGPAT2, AK7, AMBP, ANKRD17, AP3M2, ARFGEF2, ATP6V1F, ATRAID, BAG4, BNIP1, BPHL, BZW1, C1QTNF3, C1orf52, CCDC110, CCT3, CDC42SE1, CDK2AP2, CGGBP1, CHCHD1, CISD2, CLCN4, CLDN10, CNDP2, CNPY2, COPS7B, CORO1B, CPA3, CPT1C, CSDE1, CSE1L, CSRP3, DARS1, DHRS1, DOCK9, DR1, DYNC1I1, DYNC1I2, EAPP, EBNA1BP2, EDC4, EFTUD2, EIF2B1, EIF4G1, EPHB4, FANCG, FBXL4, FGD6, FKBP1B, FRZB, G3BP1, GABPB2, GET3, GNAO1, GNL1, HACL1, HDC, ILF3, KARS1, LCMT1, LRIG3, MACROH2A1, MBTPS1, MFAP2, MLEC, MLYCD, MPND, MRPL15, MRPS27, MSMO1, MYG1, NCK1, NELL2, NHSL1, NVL, OCIAD1, OGT, P4HA1, PAGR1, PCBP1, PHB2, PIK3R1, PLK2, PLXNA2, PNPLA4, POLD3, POLR2C, PRKCB, PRPF8, PSMC3, PSMC5, PSMD2, RAB11B, RABGGTB, RAD21, RARS2, RASIP1, RBM8A, RER1, RNASEH1, RTRAF, SBNO1, SEC23IP, SEC24B, SEC63, SFXN5, SH3KBP1, SH3RF2, SLC25A14, SMNDC1, SPARC, SPARCL1, SQLE, SRL, STAU2, STRBP, STT3A, STX5, SUPV3L1, SUV39H1, SWSAP1, TAOK3, TBC1D23, TDRKH, TMED2, TSGA10, TSTD2, TTC21B, TUBA4A, TXNDC15, TXNL1, UBE2G1, UTP25, VPS26A, XPO1, YIPF3, YTHDF2, YWHAZ, ZBTB17, ZC3H12C, ZNF277, ZRANB2
Column: 1471-2164-11-201-S5.XLS-share_H1_big_four_txt-Dog_gene_name
Caption: the bear lineage using the likelihood ratio test implemented by PAML program. In total, 1**5**  Additional file 5Table S1. The complete list of 154 bear genes showing rapid evolution in bear lineage  Click here for file

Genes (153): ACSM3, AGPAT2, AK7, ALDOC, AMBP, ANKRD17, AP3M2, APOH, ARFGEF2, ATP1A1, ATP6V1F, ATRAID, BAG4, BNIP1, BPHL, BZW1, C1QTNF3, C1orf52, CCDC110, CCT3, CDC42SE1, CDK2AP2, CGGBP1, CHCHD1, CISD2, CLCN4, CLDN10, CNDP2, CNPY2, COPS7B, CORO1B, CPA3, CPT1C, CSDE1, CSE1L, CSRP3, DARS1, DHRS1, DOCK9, DPCD, DR1, DYNC1I1, DYNC1I2, EAPP, EBNA1BP2, EDC4, EFTUD2, EIF2B1, EIF4G1, EPHB4, FANCG, FBXL4, FGD6, FKBP1B, FRZB, G3BP1, GABPB2, GET3, GNAO1, GNL1, HACL1, HDC, ILF3, KARS1, LCMT1, LRIG3, MACROH2A1, MBTPS1, MFAP2, MLEC, MLYCD, MPND, MRPL15, MRPS27, MSMO1, MYG1, MYOC, NCK1, NELL2, NHSL1, NVL, OCIAD1, OGT, P4HA1, PAGR1, PCBP1, PHB2, PIK3R1, PLK2, PLN, PLXNA2, PNPLA4, POLD3, POLR2C, PRKCB, PRPF8, PSMC3, PSMC5, PSMD2, RAB11B, RABGGTB, RAD21, RARS2, RASIP1, RBM8A, RER1, RNASEH1, RTRAF, SBNO1, SEC23IP, SEC24B, SEC63, SFXN5, SH3KBP1, SH3RF2, SLC25A14, SLC35A1, SMNDC1, SPARC, SPARCL1, SQLE, SRL, SRP72, STAU2, STRBP, STT3A, STX5, SUPV3L1, SUV39H1, SWSAP1, TAOK3, TBC1D23, TDRKH, TES, TMED2, TNNI3, TSGA10, TSTD2, TTC21B, TUBA4A, TXNDC15, TXNL1, UBE2G1, UTP25, VPS26A, XPO1, YIPF3, YTHDF2, YWHAZ, ZBTB17, ZC3H12C, ZNF277, ZRANB2
Column: 1471-2164-11-201-S5.XLS-share_H1_big_four_txt-Human_gene_name

Paper: PMC2996962
